Source: Rummagene, which extracts columns of genes from supplementary tables. Genes are given as human symbols even where the study used another organism, and not in the table's order.

Genes (6): PRF1, AP3B1, STX11, STXBP2, RAB27A, UNC13D
Column: fimmu-03-00335.nxml--Gene_mutated
Caption: of lytic granules requires the activity of docking and priming proteins, such as Rab27a, Munc**1**  Human diseases linked to lytic granules and defective NK cell functionRAB27ACHS1/LYSTAP3B1MYH-9PRF1UNC13DSTX11STXBP2

Paper: PMC3494098
